Paper: PMC4564267
Gene lists read by software from the paper's tables and supplementary files (Rummagene). Names were converted to human gene symbols, whatever the organism studied; row order is not kept.

Column: pone.0137522.s001.xlsx-Sheet1-Table_S1_The_top_100_ranked_genes_that_show_a_differential_expression_between_rheumatic_patients_and_normal_controls
Caption: Based on the moderate p-values, top100 ranked genes in each datasets were listed in **S1 Table**  The top 100 ranked genes that show a differential expression between rheumatic patients and normal controls.Ranking of genes is based on moderated p-values. Genes appeared in more than 2 types of rheumatic diseases are in red.(XLSX)  Click here for additional data file
Genes (98): ACTG1, AIF1, ALDH9A1, ANXA1, ANXA5, ANXA7, ATP5F1A, ATP5MC2, ATP5ME, ATP5MG, ATP6V0E1, BLOC1S1, CA4, CALM3, CAMP, CD247, CD37, CD6, CD74, CD81, CD96, CDC37, CFL1, COMT, COX7A2, COX7C, CRKL, CS, CST3, DAZAP2, DNMT1, DOCK2, DYNLT1, ECH1, EEF2, ELOB, ETS1, FNBP1, GAK, GMFG, GNB1, GSTO1, GSTP1, HDAC1, HK3, IL10RA, IL2RB, IRF1, LAMP1, LARP1, LY96, MDH2, MFNG, MMP9, MXD4, MYL6, NDUFA1, NHERF1, NRDC, NUCB1, NUP214, NUP62, PARP1, PCBP1, PDHB, PFDN5, PFN1, PGLYRP1, PRKCH, PSMB10, PTBP1, RALGDS, RFTN1, RNASE2, RPL31, RPL39, RPLP2, RPS15A, RPS24, RPS28, RUNX3, S100A9, SF3B2, SH2B3, SLC25A3, SLC25A5, SNU13, SPOCK2, SRF, STK38, STX10, TMEM109, TNFSF10, TPM3, TXN, TXNIP, VCAN, ZFP36

Column: pone.0137522.s001.xlsx-Sheet1-Unnamed_2
Genes (97): ADAM10, AK2, AKR1C3, ALDH1A1, APOBEC3G, ARHGAP19, ARMC6, ASCL2, ATP2B4, ATP6V1C1, BOP1, BTK, BTN3A2, CAMK2G, CARD8, CASP1, CD160, CD300A, CD79B, CDA, CX3CR1, DFFB, DHX16, DPYSL2, FGL2, FLI1, GBA1, GNS, GPR162, GZMA, GZMB, ICAM2, IGF2R, IL18RAP, INPP5D, IQGAP1, LARP1, LILRA1, LILRA2, LYST, MAP2K4, MARK2, MAST3, MBD4, MEGF9, METTL3, MLLT11, MTMR11, NCF4, NDUFB5, NHERF1, NRDC, ODF2, OSTF1, PAPOLA, PARP1, PBX2, PDIA5, PLPBP, PRPSAP1, PSMB9, PTPN6, PTPRC, PTPRJ, PYGL, RAB27A, RAC2, RBL2, RBM14, RER1, RPN1, SAMD4A, SIPA1, SIRPB1, SLC25A20, SLC7A7, SNTB2, SNX17, SNX27, STAMBP, STAT2, STAT5B, STAT6, STK25, STK38, TFCP2, TIA1, TMEM131, TNFSF12, TRAF3IP3, TRIM44, TTC1, UBR2, VAV1, VIPR1, YPEL1, ZMYND11

Column: pone.0137522.s001.xlsx-Sheet1-Unnamed_4
Genes (100): ACP1, ADAM8, ANAPC5, ANXA3, ARHGAP1, BMI1, BRMS1, CAMP, CASP1, CD79B, CES1, DENND3, DNAJA3, DNAJC8, DYNLT1, EEF1A1, EIF2B4, ENDOD1, ETF1, EVI5, FADD, FCMR, FMO5, FYB1, GART, GBP1, GBP2, GCLM, GNG5, HIC2, IDH1, IDH3A, IFI16, IFI27, IFI35, IFI44, IFI44L, IFI6, IFIH1, IFIT1, IFIT3, IFITM1, IGSF6, IL15, IL1R2, IREB2, ISG15, ISG20, KCTD2, KIF21B, LAMP2, LRRC15, MMP8, MMP9, MORC3, MT1A, MT1X, MX2, MYO16, NFE2, NPC2, NUP160, OAS2, OASL, PAK2, PDPK1, PFKFB3, PNOC, POLB, PSMB9, PSPH, PTEN, RAB9A, RNF8, RPL22, S100A11, S100A12, S100A9, SAT1, SCO2, SELL, SERPING1, SIRPB1, SLC9A6, SLK, SRRM1, STAU1, STRN, SUCLG2, TAF6L, TAPBP, TGIF1, TLE3, TLR5, TMC6, TNFAIP6, TNFSF10, TOR1B, TYROBP, XRCC2

Column: pone.0137522.s001.xlsx-Sheet1-Unnamed_6
Genes (100): ALOX5, ALOX5AP, ARHGDIB, ARPC3, ATP6V0E1, ATP6V1F, ATP6V1G1, B2M, BASP1, BAZ2B, CASP1, CCPG1, CD14, CDA, CLIC1, CORO1A, CREG1, CSF3R, CTBS, CXCR4, CYBA, DEFA4, DYNLT1, EVI2B, FAM120A, FBXL5, FCER1G, FCN1, FPR1, FTH1, FYB1, GBP2, GCA, ID2, IFI16, IFI27, IFI30, IFI35, IFI44, IFI44L, IFIT1, IFIT3, IFITM1, IFITM3, IFNGR2, IGSF6, IL18RAP, IL1R2, ISG15, ISG20, ITM2B, LAMTOR5, LEPROT, LITAF, LY96, LYN, MACROH2A1, MCM7, MT1A, MX2, MYCBP2, NFE2, NFKBIA, NMI, NPC2, NSFL1C, NUMB, OAS2, OASL, PLAUR, PSME1, PSME2, PTPN6, RAPGEF1, RGS2, RPLP2, RPS28, RPS5, S100A12, SAT1, SCO2, SELL, SERBP1, SERPINB1, SNRK, SNX27, SOD2, SRGN, STK17B, STK4, STX16, TANK, TAP1, TMEM123, TNFAIP6, TNFSF10, TSPAN31, TXN, TXNIP, WIPF1

Column: pone.0137522.s001.xlsx-Sheet1-Unnamed_8
Genes (99): ABL1, ACTN1, ADD1, ADRB2, AHNAK, AHR, AMD1, ANKRD46, APBB3, ARHGAP25, BICD2, BLZF1, CD247, CDK2AP2, CDKN2D, CLSTN1, CRIP1, CSF2RA, CST7, CX3CR1, DDX17, DDX5, DUSP1, EEF2, ENTPD4, ERN1, FADD, GABBR1, GPR18, GRB2, GSK3B, GUK1, GZMH, H2AC6, HBEGF, HSPA8, ICA1, ID3, IL10, IL11RA, IL32, IRF1, IRS2, ITGAL, JUNB, KBTBD2, KCNJ2, LFNG, LILRB3, LIMS1, MAD2L1BP, MBD4, MTSS1, NDRG1, NFKBIA, NRIP1, PABPN1, PAFAH2, PCGF1, PDE4C, PDE5A, PHACTR2, PHKA2, PLAGL2, PNN, POLR1C, PPP1R15A, PRF1, PRKCH, PTPRCAP, RBM39, RFTN1, RYBP, SERINC3, SF1, SKAP1, SKP2, SLA, ST6GAL1, STK17B, STK39, STX16, SVIL, TAF15, TAF1C, TBC1D2B, TBCC, TIA1, TLR5, TPM2, TRIB1, TTLL3, UBE2L3, UGCG, UPF1, VAMP1, ZNF148, ZNF20, ZNF217

Column: pone.0137522.s001.xlsx-Sheet1-Unnamed_10
Genes (98): AARS1, ADA, ADGRG1, AHNAK, AIF1, AMD1, ARHGEF18, ARPC3, ARPC4, ATP5ME, ATP5PF, BBX, BNIP3L, BRPF1, CBX3, CCPG1, CDC25B, CEP350, CKAP5, CLPTM1, CLSTN1, COX5B, COX7A2, COX7B, CREG1, CX3CR1, CYB5R1, DBI, DDB1, DDIT3, DDX17, DGKQ, DNMT1, DOCK10, ELF2, ETS1, EVI2A, FCMR, GIPC1, GMFG, HCFC1, HELZ, HTATIP2, IL27RA, IL2RB, ITGB7, KLRG1, KPNA4, LPXN, LSM1, LSS, LY9, LY96, MAPK8IP3, MYCBP2, MYL6, NDUFB3, NDUFS4, NDUFS5, NELL2, NFAT5, NUP62, OSBP, PARP1, PDCD10, PPBP, PPP2R1A, PRKCH, PRPF8, PSMA4, PSMC6, PTBP1, PTEN, PTPN1, PTPRC, RALGDS, RPL17, RPL23, RPL31, S100A12, SEC31A, SETD1A, SLPI, SPOCK2, SPTAN1, SYF2, TBCD, TMEM109, TNFSF10, TNNC2, TTC3, TXN, UQCRQ, USP5, VAMP5, VIPR1, XPC, ZAP70

Column: pone.0137522.s002.xlsx-Sheet1-Table_S2_Genes_with_adjusted_p-value_0_01_in_each_dataset
Caption: were listed in S1 Table. Genes with adjusted-p<0.01 in each dataset were listed in **S2 Table**  Genes with adjusted p-values <0.01 in each dataset.P-values are adjusted by the Benjamini-Hochberg method. Genes appeared in more than 2 types of rheumatic diseases are in red.(XLSX)  Click here for additional data file
Genes (80): ACTG1, AIF1, ALDH9A1, ANXA1, ANXA5, ATP5F1A, ATP5MC2, ATP6V0E1, BLOC1S1, CA4, CALM3, CAMP, CD247, CD37, CD6, CD74, CD81, CD96, CDC37, CFL1, COX7A2, COX7C, CST3, DAZAP2, DNMT1, ECH1, EEF2, ELOB, ETS1, FNBP1, GMFG, GNB1, GSTP1, HDAC1, HK3, IL2RB, IRF1, LARP1, LY96, MDH2, MFNG, MMP9, MXD4, MYL6, NDUFA1, NHERF1, NRDC, NUP214, NUP62, PARP1, PCBP1, PDHB, PFDN5, PFN1, PGLYRP1, PRKCH, PSMB10, PTBP1, RALGDS, RNASE2, RPL31, RPL39, RPLP2, RPS28, RUNX3, S100A9, SF3B2, SH2B3, SLC25A3, SLC25A5, SPOCK2, SRF, STK38, STX10, TMEM109, TNFSF10, TPM3, TXN, TXNIP, ZFP36

Column: pone.0137522.s002.xlsx-Sheet1-Unnamed_2
Genes (162): ACADM, ACVR1B, ADAM10, ADGRG1, AHNAK, AK2, AKR1C3, ALDH1A1, AOAH, APOBEC3G, ARHGAP19, ARHGEF6, ARMC6, ASCL2, ATP2B4, ATP6V1C1, ATXN2, BICRAL, BID, BOP1, BST2, BTK, BTN3A2, BTN3A3, CALCOCO2, CAMK2G, CARD8, CASP1, CD160, CD24, CD300A, CD79B, CDA, CEBPD, COASY, CORO1A, CPNE1, CST7, CX3CR1, CYBB, DDX10, DELE1, DFFB, DHX16, DPYSL2, DYNC1I2, EPHX2, EVI2A, FCMR, FGL2, FLI1, GABARAPL1, GAPDH, GBA1, GNS, GPR162, GTF2E2, GTF2H4, GTF2H5, GZMA, GZMB, HCK, HDAC1, HSD17B4, ICAM2, IGF2R, IL18RAP, IL2RB, INPP5D, IQGAP1, ITGA2B, ITGA4, ITGAM, LARP1, LILRA1, LILRA2, LYST, MAP2K4, MARK2, MAST3, MBD4, MEGF9, METTL3, MLLT11, MNDA, MTMR11, MYOM2, NCF2, NCF4, NDUFB5, NFKB2, NHERF1, NMT2, NRDC, NTHL1, ODC1, ODF2, OSTF1, PAK1, PAPOLA, PARP1, PBX2, PDE6D, PDIA5, PLPBP, PPIE, PRF1, PRPSAP1, PSMB9, PTEN, PTPN6, PTPRC, PTPRJ, PYGL, RAB27A, RAC2, RALB, RBL2, RBM14, RER1, RGS19, RPN1, SAMD4A, SERBP1, SIPA1, SIRPB1, SKAP1, SKAP2, SLC25A20, SLC7A7, SNTB2, SNX17, SNX27, SPRY1, ST6GAL1, STAMBP, STAT1, STAT2, STAT5B, STAT6, STK25, STK38, TFCP2, TIA1, TLR5, TMEM131, TMEM158, TNFSF10, TNFSF12, TOR1A, TRAF3IP3, TRAK2, TRIM44, TSPYL2, TTC1, UBE2L6, UBR2, VAV1, VIPR1, VPS45, YPEL1, ZMYND11

Column: pone.0137522.s002.xlsx-Sheet1-Unnamed_6
Genes (518): AARS1, ACSL1, ACTB, ACTN1, ACTR2, ADD3, AGPAT2, AIF1, AK2, AKT1, ALAS2, ALDH1A1, ALOX15, ALOX5, ALOX5AP, ALPL, AMD1, ANKRD17, ANPEP, AP1S2, AP3S1, APEX1, APLP2, AQR, ARHGAP25, ARHGDIB, ARID4B, ARID5B, ARL6IP1, ARPC2, ARPC3, ARPC5, ASAH1, ASCC2, ASGR2, ATF6, ATP5F1C, ATP5F1D, ATP5MC1, ATP5MG, ATP6V0B, ATP6V0E1, ATP6V1B2, ATP6V1C1, ATP6V1F, ATP6V1G1, ATXN2, B2M, B3GALT4, BASP1, BAZ2B, BCAP31, BEST1, BNIP3L, BOP1, BRD3, BSG, BTG1, BTN3A3, CACNA1E, CALM2, CAMP, CAP1, CAPZB, CASP1, CASP3, CASP4, CBLB, CBX3, CCL5, CCPG1, CCR6, CD14, CD163, CD36, CD47, CD53, CD58, CD7, CDA, CDC25B, CDC42EP4, CDK9, CDKN2B, CDKN2D, CEACAM4, CEP43, CLC, CLEC2B, CLIC1, CLPTM1, COG2, CORO1A, COX17, COX7A2, COX7B, CPNE3, CREB5, CREG1, CRIP1, CRTC1, CSF2RA, CSF3R, CSNK1D, CSTA, CTBS, CTRC, CTSB, CTSH, CTSS, CXCR4, CYBA, CYC1, DAD1, DCTN1, DDHD2, DDIT3, DDX17, DDX23, DEFA4, DEK, DIAPH1, DKC1, DNAJA1, DNAJC8, DNMT1, DUSP1, DVL3, DYNC1I2, DYNLT1, DYRK3, E2F4, E2F5, ECH1, EDC4, EIF2AK2, EIF2B4, EIF2B5, ELL, EP400, ERGIC3, ETF1, EVI2A, EVI2B, EXOSC10, EXOSC7, FAM120A, FBXL5, FBXO21, FCER1G, FCGR2A, FCN1, FLI1, FLOT1, FNBP4, FPR1, FTH1, FYB1, G3BP2, GABARAP, GABARAPL1, GAPDH, GAPVD1, GBA1, GBP1, GBP2, GCA, GCDH, GDI2, GGPS1, GMFG, GNG5, GRB2, GRN, GSE1, GSTP1, GTF2B, GTF3A, GYPC, GZMH, H2AZ1, H2BC5, HBD, HCFC1, HCK, HEBP2, HERC4, HMGCS1, HMGN2, HP, HSPA8, ICAM3, ID2, IDH1, IFI16, IFI27, IFI30, IFI35, IFI44, IFI44L, IFI6, IFIH1, IFIT1, IFIT3, IFITM1, IFITM3, IFNAR2, IFNGR2, IGSF6, IK, IKBKB, IL11RA, IL18RAP, IL1R2, ING1, IPO8, IQGAP1, IRAG2, IRAK1, IRAK3, IRF7, ISG15, ISG20, ITGA4, ITGB1, ITM2B, JCHAIN, JMJD1C, KARS1, KAT6A, KBTBD11, KCTD20, KHDRBS1, KLRB1, KPNA6, KRT1, LAMA1, LAMP2, LAMTOR5, LARP1, LCN2, LCP1, LEPROT, LIG4, LILRA2, LILRB3, LITAF, LMO4, LST1, LTBR, LY96, LYN, LYPLA1, LYST, LYZ, LZTR1, MACROH2A1, MAD2L1, MAN2B1, MAN2C1, MAP2K1, MAP3K5, MAPK3, MARCKS, MCM3AP, MCM7, MGRN1, MGST2, MICB, MIF, MLH3, MLLT10, MMP9, MNDA, MPC2, MPP1, MRPL33, MRPS14, MT1A, MTMR11, MTMR2, MX2, MYC, MYCBP2, MYH9, NAP1L4, NCF4, NCOA4, NDUFB3, NDUFB6, NEDD4, NEDD9, NFE2, NFIL3, NFKBIA, NHERF1, NMI, NPC2, NRDC, NSF, NSFL1C, NSL1, NUCLEOLIN, NUMB, NUP88, NUP93, NXF1, OAS2, OASL, OGA, OXA1L, P2RX1, PDCD10, PDE4C, PDE6D, PFKFB3, PGD, PHB1, PHTF1, PIGC, PIGF, PLAUR, PLP2, PLXNB2, POLR2C, POLR2F, PPFIA1, PPP1CA, PPP1R12A, PPP2CA, PPP2R2B, PPP4R1, PPT1, PPWD1, PRDX6, PRF1, PRKCSH, PRKRA, PRNP, PRORP, PRP4K, PRPF31, PSMA4, PSMA5, PSMB8, PSMB9, PSMD7, PSME1, PSME2, PSME3, PSPH, PTAFR, PTEN, PTP4A2, PTPN12, PTPN6, PTPRC, QPCT, RAB22A, RALA, RAPGEF1, RBCK1, RBM10, RCHY1, REL, RGS2, RHOA, RHOG, RIPK2, RNASE6, RNF10, RNF5, RNGTT, RORA, RPA3, RPL10A, RPL13, RPL15, RPL19, RPL22, RPL27A, RPL4, RPL6, RPLP0, RPLP2, RPS10, RPS14, RPS16, RPS19, RPS20, RPS23, RPS27A, RPS28, RPS5, RRP12, RTN1, RTN4, S100A11, S100A12, S100A4, SAT1, SCO2, SEC11A, SEC24C, SEC61G, SELENOW, SELL, SERBP1, SERPINA1, SERPINB1, SERPINB6, SERPING1, SH2B2, SH3BP1, SH3GLB1, SLC19A1, SLC2A1, SLC7A1, SMARCD3, SMOX, SNRK, SNRPB, SNX17, SNX27, SOD2, SP100, SP110, SPOCK2, SPOP, SPTLC1, SRGN, SRRM1, SSR2, ST6GALNAC4, STAMBP, STAU1, STK17B, STK4, STX16, SUPT5H, SURF1, SVIL, TAF10, TALDO1, TANK, TAP1, TBC1D22A, TBC1D2B, TBCB, TCF3, TCN1, TDRD7, TIA1, TIMP2, TK2, TKT, TLR5, TMEM106C, TMEM115, TMEM123, TMEM63A, TMT1A, TNFAIP6, TNFRSF10B, TNFSF10, TNFSF14, TOB1, TOMM40, TOR1A, TOR1B, TPP1, TPR, TRAF3IP2, TRAK1, TRIM38, TSG101, TSNAX, TSPAN31, TSPAN9, TUBA1A, TUBA1B, TXN, TXNIP, TYROBP, UBAP2L, UBC, UBE2A, UBE2H, UBE2N, UBE3C, UBR2, UCKL1, UNC119, UNC50, UROD, USP10, USP15, USP4, VAMP3, VDAC1, VNN2, VPS26C, WASHC5, WIPF1, WIPI2, WSB1, XPO6, YIPF4, YY1, ZBTB40, ZBTB43, ZFAND5, ZNF20, ZNF207, ZNF24, ZNF318, ZNHIT1, ZZEF1

Column: pone.0137522.s002.xlsx-Sheet1-Unnamed_8
Genes (117): ABL1, ABLIM1, ACTN1, ADD1, ADRB2, AHNAK, AHR, AMD1, ANKRD46, APBB3, ARHGAP25, ARID4B, BCL11A, BICD2, BLZF1, CBX3, CD247, CDK2AP2, CDKN2D, CLSTN1, CRIP1, CSF2RA, CST7, CX3CR1, CYLD, DDX17, DDX5, DUSP1, EEF2, ENTPD4, ERN1, FADD, GABBR1, GPR18, GRB2, GSK3B, GUK1, GZMA, GZMB, GZMH, H2AC6, HBEGF, HSPA8, ICA1, ID3, IGF2R, IL10, IL11RA, IL18, IL32, IRF1, IRS2, ITGAL, JUNB, KBTBD2, KCNJ2, LFNG, LILRB3, LIMS1, MAD2L1BP, MAX, MBD4, MGAT1, MTSS1, NDRG1, NFKBIA, NKTR, NRIP1, OGT, PABPN1, PAFAH2, PCGF1, PCMTD2, PDE4C, PDE5A, PHACTR2, PHKA2, PLAGL2, PNN, POLR1C, PPP1R15A, PRF1, PRKCH, PRPF8, PSMB8, PTPRCAP, RBM39, RFTN1, RYBP, SERINC3, SF1, SKAP1, SKP2, SLA, ST6GAL1, STK17B, STK35, STK39, STX16, SVIL, TAF15, TAF1C, TBC1D2B, TBCC, TIA1, TLR5, TPM2, TRIB1, TTLL3, UBE2L3, UGCG, UPF1, VAMP1, VHL, ZNF148, ZNF20, ZNF217

Column: pone.0137522.s002.xlsx-Sheet1-Unnamed_10
Genes (10): ATP5PF, COX7B, CX3CR1, DGKQ, NDUFB3, PDCD10, PSMA4, PTPN1, S100A12, TXN
